Paper: PMC3112463
Source: Rummagene, which extracts columns of genes from supplementary tables. Genes are given as human symbols even where the study used another organism, and not in the table's order.

Column: v1.xml-Table_I-Channel
Genes (14): KCNA10, KCNA2, KCNA3, KCNA4, KCNA5, KCNA6, KCNA7, KCNC2, KCNC3, KCNC4, KCNQ2, KCNQ3, KCNQ4, KCNQ5
